Paper: PMC10935266
Gene lists read by software from the paper's tables and supplementary files (Rummagene). Names were converted to human gene symbols, whatever the organism studied; row order is not kept.

Column: molecules-29-00976.nxml-Table_1-Gene
Genes (5): CYP27A1, CYP7A1, ABCB11, NR1H4, NR0B2
